Source: Rummagene, which extracts columns of genes from supplementary tables. Genes are given as human symbols even where the study used another organism, and not in the table's order.

Genes (22): IL13, CXCR6, HLA-DQB1, STAT4, TBX21, TNF, CD8B, CD2, HLA-DRA, KIR3DL1, CD79A, CD3E, KIR2DL3, KIR2DL1, LAMP3, CASP5, CD3D, IFNG, ITGAM, CD19, CD8A, KIR2DL4
Column: ol-21-03-12441.nxml--Unnamed_1
Caption: genes were higher in the non-metastatic tissues compared with those in the metastatic tissues (**Table III**)  Quantitative results of immunohistochemical analysis in metastatic and non-metastatic osteosarcoma specimensMarkerCD56CD22CD86CD163CD11BGATA3LPAR5EVI2BRIAMCFH

Genes (10): LPAR5, CFH, NCAM1, CD86, GATA3, CD163, EVI2B, CD22, ITGAM, APBB1IP
Column: ol-21-03-12441.nxml--Unnamed_0

Paper: PMC7816295
